Paper: PMC11299982
Source: Rummagene, which extracts columns of genes from supplementary tables. Genes are given as human symbols even where the study used another organism, and not in the table's order.

Column: pgae285_supplementary_data.pdf-1-CD27
Genes (7): CD83 CD86 CR2 CXCR4 CXCR5 EZH2 SDC1
